Paper: PMC6140834
Source: Rummagene, which extracts columns of genes from supplementary tables. Genes are given as human symbols even where the study used another organism, and not in the table's order.

Column: Table_2.xlsx-validation_of_mRNA-gene_name
Caption: In total, 9 mRNA and 15 miRNA were tested using specially designed primers (Table **S2**)  Click here for additional data file
Genes (10): ABCB11 ANLN CCR9 CD22 CEBPD CFB CISH IRAG2 KLF9 NCAM1
